Paper: PMC8565085
Source: Rummagene, which extracts columns of genes from supplementary tables. Genes are given as human symbols even where the study used another organism, and not in the table's order.

Column: schk066288.ww2.xlsx-Variants-Unnamed_1
Caption: Web appendix: Supplementary table G
Genes (81): AARS2 ACTA2 AIFM1 AMACR AMPD2 APP AQP2 ASL ASXL3 ATP1A3 ATP6V1A BBS1 BCAP31 C19orf12 CACNA1A CACNA1E CTBP1 CTNNB1 DNM1L DOCK6 DSP EARS2 ELAC2 EXOSC3 EYA4 FBXL4 FIG4 GCDH GFER HADHA HIBCH HK1 HSD17B4 KARS1 KCNQ4 KCNT1 KIF11 KMT2C LONP1 MARS1 MRPL44 MRPS25 MTFMT MTO1 MTRFR MYBPC3 MYH2 MYH7 MYO9A NARS1 NDUFAF5 NDUFAF8 OPA1 P4HTM PDHA1 PDP1 PEX16 PHKB PKD2 PMM2 POGZ POLG POLR3A PPP2R5D RRM2B SAMD9 SCN2A SCO2 SDHA SHOC2 SLC20A2 SLC25A4 SLC52A2 SOS1 TAB2 TOP3A TTC19 TTN TTR TWNK ZBTB20
